Source: Rummagene, which extracts columns of genes from supplementary tables. Genes are given as human symbols even where the study used another organism, and not in the table's order.

Genes (16): ANGPTL4, CEP19, CITED4, HMGA1, IL7R, KIR2DL3, LRRFIP1, LYAR, NT5E, PABPC1, PHLDA1, S100A9, TATDN1, TDP1, TNFRSF6B, ZNF503
Column: v1.xml-Table_1-TOP_UPREGULATED_FL_pCYT-1_vs_pVEC

Genes (20): ACKR1, ANKRD1, CCN1, CCN2, COL8A1, CRYAB, DCN, FAP, FBXO32, IFI44L, IFI6, LOX, MGP, NNMT, PLAC8, PTTG1, SLC46A3, SRGN, SRPX, TAGLN
Column: v1.xml-Table_2-TOP_UPREGULATED_CYT-1_ICD

Paper: PMC4728083
